Paper: PMC5682947
Source: Rummagene, which extracts columns of genes from supplementary tables. Genes are given as human symbols even where the study used another organism, and not in the table's order.

Column: v1.xml-Table_2-Gene_s
Genes (5): CYP3A5, SLCO1B1, CYP2D6, TPMT, CYP2C19
